Paper: PMC12185982
Gene lists read by software from the paper's tables and supplementary files (Rummagene). Names were converted to human gene symbols, whatever the organism studied; row order is not kept.

Column: Table4.xlsx-Sheet1-id
Genes (1172): EFEMP2, MARCHF7, CDC42EP2, TRAPPC14, ABAT, SPEM1, F7, RXFP4, BMP6, CAPN12, CD79A, PIGR, CYP2A6, NCOA5, SYNC, MARCOL, HROB, PEX7, C12orf76, RND1, PRX, CCDC85B, GORAB, TPCN2, TOM1, ZNF853, KNSTRN, BCL3, TSLIG3A, CYP20A1, JMJD4, KIF21B, PDE4D, FAM111B, ADPRM, HCFC2, SLC5A10, SRL, GPSM1, GOLGA6L4, DLG2, ZNF280C, WNT9A, BNIPL, HSPB6, DLX2, GSDMD, RHPN1, CALHM2, ZNF3, GALM, SRSF7, YJU2, GPAM, SCN1B, PRMT2IP, GLI4, ACTRT3, TRIM32, ARC, TIGD7, UBE2D1, RPP38, TXNIP, TMEM260, GOLT1A, ALS2CL, APLNR, ATXN3, AUNIP, GNAO1, SEMA4D, PMP22, CREB5, SIRT1, EXO5, ZC3H3, DAGLB, FBXO34, SLC25A29, TRIM23, C2CD4C, POP1, LRG1, SCN5A, CDCA4, PDE6G, NLRC3, ATG2A, DCAF4, DCAF15, CD248, FOSB, GAA, RNF213, CLDN2, SH2B3, C11orf86, OSM, PCDHGA12, NSUN6, LRRC43, NACAD, WDR62, SCNN1D, ZSCAN26, SETD6, SACK1C, CNTROB, VPS54, SNX13, RNF19A, CILP2, FFAR4, HAMP, RASSF10, TELO2, DLG4, PAPOLG, RHOBTB3, AP5B1, ZNF280B, TUBGCP5, SQLE, AMZ1, EXOC3L1, PTPRN, EEFSEC, HPS6, FGD4, POLR2M, PRDM16, PLEKHO1, TSC22D3, RBM34, ZNF746, ZNF202, STAM2, ASNSD1, DUS4L, LRRIQ4, CBFA2T3, RCBTB2, IGSF22, TMEM47, ZFYVE1, PAGR1, PLK4, SACK1B, ZBTB26, USH1C, EGR3, PLEKHG6, GTPBP2, TBC1D3I, SYT5, NOTCH4, TBX21, CLK1, DMWD, SMTN, OLFML1, NPIPB15, TMEM95, PROZ, RBM14-RBM4, TEPSIN, ANO2, SNRNP35, KIF5A, MUC2, STX2, LAT2, ZNF232, MYH7B, MSANTD4, ZNF777, GPCPD1, C15orf62, NNAT, SH3BP1, GDF1, MTUS2, PGPEP1, ZBTB6, GPHRA, POLE2, NR4A3, CXCL2, GPX3, PLEKHO2, MED7, SPI1, ZNF189, SLC26A9, NR4A2, VPS18, APOE, TRIM31, PDE4B, FYN, WDR97, ZNF445, MYNN, SSBP2, FAM120B, TBC1D3F, PPP1R21, GDF15, DEPDC7, PDE4A, ZNHIT2, MFSD8, TLR6, SNN, INAFM2, FZR1, EIF5, CFAP53, NFE2, PLPPR3, TRIM35, ZSCAN9, PTBP2, ANKRD1, ADAM11, PBXIP1, LIAT1, KDM8, TGFBR1, DUSP28, ZNF786, FAM9B, LIPH, EIF4ENIF1, TTF1, RBM5, CLPX, ZC3HC1, SLF1, CCDC74A, H4C14, NTN4, TBC1D3G, CCDC17, SNAI3, ENDOU, EPOR, TMEM168, DDX28, FAM76A, TOP3B, NR3C2, CCDC174, HACE1, LIN9, MTERF4, ERN2, ARSL, ATP6V1G2, RGS12, CATSPERG, C5AR2, NBPF4, SLC8A2, PARD6B, ZNF419, TTLL4, PSD, ZNF500, LZTS3, KRT4, TPTE, ZFP3, GPSM3, GP1BA, SOWAHA, TTLL7, ARL14EP, RANBP17, KLHL33, MST1R, ADM5, MEGF9, KRT17, ESRP2, B3GALT5, TGDS, PPP1CB, JUNB, TIGD3, RECQL4, TRADD, UTP14C, ING3, SYT11, TMEM145, ISY1-RAB43, DNAI2, GEMIN2, PIF1, KLHL9, REM2, FAM133B, HPGD, CELA2B, ANLN, RAD52, INKA2, IL6R, FAM53C, ZNF420, LIN37, CPNE9, ZSCAN22, FAM194C, TERT, ZFP30, RNF157, CBX7, ITGA7, AOC3, COG1, NT5C, DZIP1L, DLG1, NAIP, UCP3, RNF146, BCLAF3, PRAG1, ERCC6L2, DNALI1, RNF207, ZNF627, PGGT1B, RGL3, TNRC6C, COL11A2, ABHD14A-ACY1, RWDD2A, CLCN1, B4GALT4, NUPR1, CMTM1, DISP1, WDR27, AGAP2, FBXW12, TBC1D10A, HES4, CSPG5, BFSP1, MAFB, GALR2, IL3RA, CEP192, GARIN5B, CENATAC, LZTR1, COIL, PGF, PEX14, ZNF132, ZNF134, RTL10, CCNF, NCAN, RSPH10B, MUL1, UBE2T, SARDH, METTL22, RNF34, ZNF71, NYAP2, SEPTIN3, GFY, ELAVL3, ASIC4, UBR2, MLH3, PYGO2, NFKBIZ, ITGAM, TSGA10IP, SCN4A, IDH1, C3orf52, CRHR2, ZNF672, MTERF3, ACTN3, GET1-SH3BGR, MPP2, TMT1A, ZSCAN10, FBXO5, TGFB1I1, WDR24, THOC1, ZNF579, STC1, HSPB9, LCMT2, ZNF692, ZBTB17, SERPINF2, CTC1, ABRAXAS2, ABCD4, YJU2B, CD24, SYNGR3, CDH8, CTRC, TIMM23B, SSTR2, GM2A, SYNGAP1, SSTR5, FNDC7, ABCA1, PRR19, OVOL1, METTL21C, FRG2B, ZNF689, HCLS1, CDC42EP3, CFAP65, PHRF1, KLF6, HAP1, GBP3, FERRY3, UGGT2, DNAJC17, LFNG, C1QTNF1, GCNT3, RASSF7, PRRT3, ZNF784, ADPRS, PYGM, HDHD3, CNPPD1, ZNF670, TAF6L, PDE1B, SLC2A9, ZNF251, NEUROD2, TADA2A, ADRA2B, CKM, MAP7D3, SRRM5, P2RY11, N4BP1, PEDS1-UBE2V1, NKAIN4, MICAL1, PDE1A, FBLL1, ZNF75A, RNF145, CYP1A1, CHRNB2, LTA, MAPK7, DBH, ZNF165, FBXL5, C1QTNF3, TMEM217, ZBED5, ICAM4, ITGB7, FAT2, GPR179, SLCO2A1, MTM1, PLA2G10, NPR2, LDLR, GPR37L1, ZKSCAN8, ITGA10, VHLL, RBL1, MID1IP1, TRIM66, SEC22A, CDKN2D, PKD1L1, EGR4, CRLF1, FBXL6, IFITM10, HELZ2, LENG1, SCUBE2, MUTYH, FOS, LMO7, ZNF233, SMIM41, ZNF823, ZNF337, FBXW10, TADA1, PANK4, CDC42BPG, OSR2, BRSK1, RIOX1, YPEL3, CLCF1, ZNF555, HPX, GPHRB, ZNF16, MEPCE, SCUBE3, GPNMB, ATR, STX1A, CSF1R, DRC11L, ERVV-2, SLC48A1, AMN, TRA2A, CCDC74B, ZNF300, TMC7, CFAP92, TAC3, PUM3, RSPH10B2, TBC1D3E, TRIM59, CIST1, ADAMTS12, CYP2C18, APOL6, ZNF799, CTSW, TTLL1, SLC51A, DDX20, OPRL1, CD1D, RSRC2, EFNA2, H4C5, C8orf58, KCNJ12, ZEB2, LRIG2, WDR44, EVI2B, KYAT1, CCNE2, TRIM65, CHMP6, SASH3, ICAM5, PHF7, PKP2, MTMR9, SNX32, ABHD11, AVIL, GPRC5D, CEP57L1, NPC1L1, IHH, E4F1, THSD1, ZBTB9, MED9, TAF1C, TAS1R1, INSYN2B, IZUMO4, ANK1, RALA, NPHP4, C5orf34, ZSCAN32, TBC1D3C, PROCA1, RASGRF1, ULBP1, FAM131B, SLC17A7, RSPH9, GEMIN7, PCGF6, COX6B2, MRM1, SLC2A8, TLCD3B, PDE12, AGTPBP1, TMCC1, MICALL2, BICDL2, ZNF195, RPUSD2, PDE3A, MOCS3, SERPINE1, HSF5, PCIF1, IFIT5, SUGP1, INO80, ATP1A4, COL28A1, PBX1, CSF1, SLC5A5, NFXL1, ZNF567, DAAM1, CCDC71, FOXD4L1, GOLGA6B, CTH, CDKL3, TMEM177, KCNS1, NFX1, RND3, CORO6, USP35, PHF23, LRCH4, NBPF11, DKK1, TIGD5, CCDC166, MMRN2, MOB3B, NOXA1, GNAT1, ARL5C, POMZP3, NDUFV3, ZNF133, HILPDA, ZBTB39, KCND1, ASPRV1, FOSL1, BTK, RIMKLB, SHROOM1, TBR1, ZNF267, PCYOX1L, DUS2, TBC1D3L, C13orf46, BRD8, PHF24, SLC46A3, ICAM3, SH3BP5L, RWDD3, LRRC25, IMPACT, MTMR10, DUSP15, TBC1D3, IGHMBP2, LPIN3, SCART1, ZC3HAV1, LILRB3, PKN3, UBAP2, IGFN1, CETP, PROC, CYP26B1, CHKB, CYRIA, PLEKHF2, TONSL, TVP23C, RGS16, CTXN1, PPP3CC, ZNF416, IDI2, PDE10A, PDE6D, CCN4, AGFG2, SLC22A8, GTF2H4, DAPK3, TBC1D3B, ARVCF, RNF225, SLC6A12, STX12, HACL1, ZG16B, BRF2, PDE9A, TRMT9B, RIPOR3, POU3F1, PWWP3A, DBP, NRXN2, IL17REL, MORC3, SAXO5, CCDC78, CCNO, RELL1, MED21, ZNF805, MED23, KLF17, PDE6C, H3C14, KCNE4, ARID5A, FANCM, OSCP1, SEMA4A, NOCT, CFP, ZSWIM8, ARFGAP1, TOX3, CIAO3, OLFML2B, LAG3, TRPC4AP, FSD1L, IKBKG, DOC2A, TBC1D3D, EIF4A2, CLTCL1, BEST2, ZBTB45, FASTKD3, GRAMD2A, SPEM2, VCPKMT, WNK4, SCYL3, PRDM15, DNAH2, SMIM33, FAM177B, UBOX5, SPINK13, B3GNT4, CENPT, ZNF326, TCERG1, KAT7, CCDC62, TDP1, TCP11L2, CLDN11, TMCO6, MRTFA, PMF1-BGLAP, ST14, GPRIN1, DRGX, ZNF22, PCSK1N, ZNF527, DTX4, CIMIP2A, PCTP, ANKRD34A, CHRNB1, KRT78, LTV1, LILRA6, SRSF6, ETV1, KANSL2, PI4K2B, PDE2A, CCDC150, FAM20A, LYSMD4, EGR2, SEMA3G, RTEL1, ZC3H6, KICS2, CYB5R5, AMPD3, ADRA1D, H3C10, PLEKHF1, MAB21L3, KRABD4, CHRM1, CENPC, STARD13, ZBTB3, NEURL3, ABHD4, ID2, PLAU, HSH2D, GPR84, ZNF398, ANKRD33B, SHH, RABGEF1, PDE7B, CAMSAP3, CXCL8, TMEM266, LRRC20, RSPH6A, RABIF, EXOSC4, FADD, SYNE1, ZFP36, FAM229A, ZFP82, DPH7, PHETA1, GEN1, TRIM46, TNNI1, ZDHHC17, DUSP4, ZNF618, MPIG6B, CCDC12, MAP7, CATSPERH, ZNF14, ACAP1, SMAD7, MMP25, TNFSF14, EEIG2, PDE5A, TAPT1, CNEP1R1, IKZF4, ANAPC10, FAM193B, HSPA6, CDH23, SGF29, PEAR1, SPEM3, BORA, PRKCG, LRP12, AP1G2, RINL, FHAD1, C2, MRPL15, CCR10, NBPF15, MYO1A, SPATA32, FGF22, ZSCAN20, ZNF212, LRSAM1, KIRREL2, MAMDC4, KLF2, NGLY1, STARD5, CRY2, TENT5C, DUSP8, POLG, SYTL4, TBX6, GCNT1, PRMT6, PDE4C, ZNF100, KIF3A, NLRX1, SLC7A8, TRPM6, ROM1, XKR5, LURAP1L, TMEM131L, CDC37L1, FOLR2, ASB2, MRNIP, KIAA1586, ASGR1, EMID1, TMEM88, MRFAP1L2, BEST1, DNHD1, OPHN1, CD83, SMC6, RLIG1, PHETA2, POLQ, RAB40C, HAUS8, LGALS4, TH, CAMK1G, FES, MOBP, HBA2, EME2, RAG1, BOC, CD58, TNNI3, MYLK4, CDAN1, RASD1, IL1A, CDK10, NANP, CFAP206, ATXN7L2, PDE7A, ZNF839, DNAL4, ZNF79, SACK1D, RIPK1, ZMYM1, EIF2AK3, NWD1, EFCAB12, EZH1, ASTE1, SULT4A1, TRMO, CCDC73, NCR3LG1, HBA1, TUBB6, GABBR1, ERCC6, ARL5B, TRIT1, BUD13, DNASE2, STX10, CUL7, AOC2, AQP7, TUBB1, KISS1, BRD9, ZNF296, HIPK4, EMC9, TRIM73, LIMD2, PDIK1L, HCRTR1, PYCR3, DCUN1D2, LRR1, STK17A, IRS1, TM4SF1, MIGA2, TTLL8, RBM47, APOL4, DLK2, SIPA1L2, ZNF354A, PDE11A, TNFAIP8, CCN2, CCDC28B, WDR86, CASP10, SLC12A8, CSKMT, IL11, TOE1, CELSR2, DUSP12, BRAP, TMCC2, C1orf167, PDIA5, SMAD6, CACNB2, IQGAP3, ZNF700, LILRB5, TAF1D, ZFR2, H2BC8, PDGFRB, MFSD2B, FAM193A, GPATCH1, MPP3, ZNF691, EPHA8, ADCK5, RNF25, SYN1, NDRG4, PEG10, MRAS, AKR7L, CLDN6, CCDC66, ACTR3B, SAMD14, GLB1L, EPC1, PRKAA1, ZDHHC13, F2, ZNF526, RGMA, CD7, TBC1D3H, H3C8, NOS1AP, USP25, TEX30, CACNA2D1, S100A1, PDE8B, NAGK, ZBTB49, USP45, GPKOW, VPS33B, CRYBG2, IL33R, ZNF862, GCM1, PTP4A1, KRT79, SMIM5, PCSK9, HLX, LCT, SPRY4, TSNARE1, PDE4DIP, CTRB1, GRIN2C, CLK2, SH3PXD2B, BTG2, RGPD3, RADIL, NR4A1, H3C15, ZNF2, LPIN1, MAP3K6, PDE8A, ABCB6, GDPD3, RTTN, SNAPC4, DNMT3B, ZNF184, SESTD1, SHPK, TEDC1, NSMCE4A, NHLH1, NPHS1, CECR2, SLIT3, LTC4S, KCNJ4, MBIP, F10, DIO3, ABCC10, CYP21A2, PSTK, AGAP9, MEOX1, AGAP4, KATNBL1, RSKR, ERCC6L, STRIP1, ZCCHC9, KDM6B, SLC38A3, SETMAR, MAP3K8, UCN, PABPC1L, LY6G5C, ATAD3B, TENT2, TEP1, WNT2B, SLC23A3, NOP56, PSD4, DDIT3, RNF112, ENTPD4, CFAP251, BMAL1, SCML1, SNAI1, TMEM156, PGM3, TYW1B, TBC1D3K, UBE2Q2, CAMKV, NEXN, PRPF39, H4C15, ZNF239, KCNH3, PCDH12, CAPN15, MED12, TMCC3, NKD2, PNRC2, TEKTIP1, LY6K, CHAMP1, PHF21B, BRF1, FSCN3, GIPR, PKD1L2, SFI1, SART3, DACT3, CEP295, RUFY2, DIRAS1, ASTL, HTD2, MGAT2

Column: Table4.xlsx-Sheet1-SYMBOL
Genes (1183): CIAO3, B3GALT5, SSTR5, NPIPB15, FASTKD3, ZNF579, DLG1, TBC1D3K, IL6R, LIAT1, USP25, RIPK1, ZG16B, H4C5, LPIN3, B4GALT4, GEN1, HSH2D, FADD, RNF25, ZNF239, TNFAIP8, TAC3, ARL5C, CCN4, CCDC74B, GCNT3, ZFP30, TRIM73, KCNE4, TEPSIN, EFNA2, LTC4S, ACTN3, DRGX, SNRNP35, ZNF805, LZTS3, H3C15, SAMD14, PHF7, TMEM168, BTK, AOC2, ZNF165, PDE10A, ANKRD1, HSPB9, TENT2, SLC17A7, RNF225, SYT5, FBXO34, SMIM33, LRSAM1, LRRC20, MFSD8, HSPA6, ZNF296, ZNF526, PPP3CC, MICALL2, ZNF567, CASP10, PDE1A, CHMP6, GPSM3, CHRNB1, POLE2, CTXN1, ITGB7, TAS1R1, SLC7A8, FHAD1, ZSCAN32, EGR4, ASTE1, TNNI3, PLEKHO2, TOP3B, TEP1, MED12, GTPBP2, PRR19, SULT4A1, ABHD14A-ACY1, CALHM2, PSD, SAXO5, NLRC3, C15orf62, GET1-SH3BGR, PROZ, STK17A, GBP3, ZBTB9, CSPG5, CDCA4, NR4A1, CXCL2, LURAP1L, PGM3, TIGD5, GP1BA, KRT79, PEX14, THSD1, CACNA2D1, C12orf76, TTLL7, PCSK1N, RCBTB2, SNN, SYT11, ZSCAN10, BORA, CCNF, PIF1, PBX1, PDE7B, RTEL1, CATSPERG, FFAR4, PHF23, MRNIP, NR3C2, NOS1AP, TAF1C, WDR86, RXFP4, DUS2, CFAP251, TRIT1, HACE1, F10, PRX, SSBP2, C1orf167, CLDN6, TMC7, PDE9A, MTMR10, IDH1, NR4A2, CCDC74A, PMF1-BGLAP, ING3, NFXL1, GPSM1, TVP23C, CHRM1, ATP6V1G2, CHAMP1, SLC2A8, ZKSCAN8, ACTR3B, DCAF15, SLC48A1, TIMM23B, NPHS1, PRMT6, TBR1, ANLN, PRKCG, FOSB, CYP26B1, HES4, HBA2, AGTPBP1, TBC1D3E, ZSCAN26, CDC37L1, ZNF627, BUD13, FAM111B, C8orf58, P2RY11, DISP1, NOCT, KIF3A, VPS18, KATNBL1, UBR2, ZNF100, S100A1, TADA2A, SESTD1, SPEM1, POLGARF, TRIM35, SCNN1D, TBC1D3G, GNAT1, LOC124904395, SACK1C, TBC1D3, EGR3, IGHMBP2, ANK1, PDE11A, TBC1D10A, YJU2B, SH3BP5L, COL28A1, PLAU, IFITM10, CDC42BPG, LIPH, GPR37L1, MAP7D3, AP5B1, ARSL, TDP1, C2, USH1C, KLF17, SYNGAP1, PARD6B, DTX4, AOC3, DMWD, PEDS1-UBE2V1, GPATCH1, ZC3HAV1, NOTCH4, GPRC5D, ZC3HC1, ATAD3B, STC1, NYAP2, ALS2CL, TBC1D3C, POP1, STX10, CEP57L1, DNASE2, ZMYM1, RSPH6A, IHH, TSGA10IP, FBXW10, SACK1D, PTBP2, EMID1, SMIM41, TUBB1, RSPH9, ABHD11, TXNIP, SLC5A10, ICAM5, ZNF786, BCLAF3, NR4A3, SACK1B, LMO7, ZNF233, AMZ1, GEMIN2, EEFSEC, LTV1, CDAN1, ZNF839, ZDHHC17, OLFML1, PAPOLG, PDE6G, ZNF280B, UGGT2, RABIF, ZNF251, NEURL3, PDE4B, IGSF22, FAM193A, TBX21, PDE8B, TENT5C, PDE3A, PCIF1, METTL21C, CAMSAP3, ZNF71, KLF2, DNALI1, GPR84, SIRT1, AMPD3, SNX13, GCNT1, CELA2B, RIOX1, TBC1D3L, CTSW, PDE1B, KIAA1586, SEMA4D, ADPRS, PRDM16, RECQL4, FBXL5, CSF1R, DLK2, PLA2G10, LOC124907808, CCNO, KNSTRN, FBXW12, AKR7L, CKM, FAM229A, TERT, NEXN, INO80, MED9, CRYBG2, BCL3, CDH8, GEMIN7, ARID5A, PDE4C, RNF207, CNEP1R1, SPEM2, ARC, LOC105379278, REM2, ASNSD1, SH3PXD2B, ZNF212, PLEKHF2, SETD6, TMCC2, EIF2AK3, PDE8A, ZBED5, RSRC2, NSMCE4A, CCNE2, MICAL1, SPI1, TTLL8, HILPDA, HCLS1, SYNGR3, GPHRB, GPNMB, RBM14-RBM4, GALM, ABCC10, BRF2, H4C15, SART3, CFP, F2, DBH, EMC9, SUGP1, LZTR1, METTL22, TBX6, CDK10, MRTFA, PEX7, NKD2, ATR, GLI4, PDE7A, GDF15, CD1D, STARD5, STARD13, DOC2A, RNF213, CSF1, ZEB2, CCDC73, GDF1, RNF157, PHRF1, MFSD2B, DDX20, PPP1CB, MTMR9, MAP7, SFI1, PMP22, NFX1, CD58, FSD1L, GARIN5B, PI4K2B, ISY1-RAB43, UCP3, MEOX1, RNF34, ERCC6L, UTP14C, SSTR2, BRAP, DLG2, ZNF16, FBXO5, LRRIQ4, ADRA2B, PRRT3, CLK2, ZNF184, CACNB2, PDIA5, EIF4A2, ZNF555, RND3, NT5C, SQLE, MEGF9, RNF19A, INAFM2, SMAD6, TRAPPC14, ZNF862, YPEL3, TMT1A, ZNF527, ZNF419, PCDHGA12, PROC, KCNH3, APOL4, DAPK3, IGFN1, KCND1, SLC22A8, CD24, ZNF2, IDI2, SCN5A, SCART1, TRIM31, PDE5A, DAGLB, TONSL, CMTM1, DRC11L, FAM177B, ZNF337, SCN4A, ZNF132, MORC3, RAD52, HACL1, EME2, TBC1D3F, SPRY4, FBXL6, ADAMTS12, CD83, ZNF398, PLEKHO1, CHRNB2, RBM47, ZNF133, TRPM6, MRFAP1L2, TAF1D, ADPRM, ZNHIT2, ZNF300, CCDC166, LPIN1, NLRX1, GOLGA6B, FZR1, MPIG6B, ZNF202, LTA, NANP, PCGF6, PRKAA1, LYSMD4, FOLR2, TBC1D3I, ARVCF, AGFG2, RGS12, CIST1, TGFB1I1, PCTP, HLX, STAM2, NDUFV3, SYTL4, TGDS, IZUMO4, PDE6D, ELAVL3, KDM6B, ITGAM, ERN2, ST14, BRSK1, MRPL15, PDE4D, HTD2, TTLL1, ANO2, MMP25, ULBP1, PABPC1L, FERRY3, FYN, RSKR, CYP21A2, RBM5, FAM53C, APOE, EXO5, HSF5, WNT9A, SLC46A3, CLCN1, FAM131B, PSTK, TEX30, TRIM65, AGAP4, GRAMD2A, ZBTB39, LIN37, SEPTIN3, H3C14, FAM120B, ABCA1, UBOX5, GTF2H4, SMTN, ZNF784, OLFML2B, CYRIA, MUL1, AVIL, TEKTIP1, ZNF799, SH3BP1, STX1A, EEIG2, PLEKHF1, TELO2, DNAH2, ABCB6, KCNS1, DZIP1L, MST1R, TNFSF14, SIPA1L2, NPHP4, COG1, ERVV-2, TMEM217, STX2, SARDH, CYB5R5, LY6K, EPHA8, ZNF853, ERCC6, COX6B2, MBIP, OSCP1, PANK4, CRY2, ADAM11, HIPK4, DCAF4, MGAT2, SLC5A5, ENTPD4, ZC3H3, KAT7, ZFP36, SLC2A9, RASSF7, KLF6, NGLY1, KLHL9, ZNF700, LILRB5, SASH3, PYGO2, NHLH1, BFSP1, FOXD4L1, ID2, ANAPC10, LOC124907807, C1QTNF1, GALR2, CLPX, MLH3, CETP, WDR62, FSCN3, FOSL1, C5AR2, CCR10, ZC3H6, FANCM, ATG2A, RALA, POLR2M, ITGA7, CCDC78, MAP3K6, ZDHHC13, WDR44, INSYN2B, MUTYH, CDKN2D, BRF1, BNIPL, ICAM3, NFKBIZ, AGAP2, PEAR1, NOXA1, ZNF672, PGGT1B, ZNF326, TMEM177, KRT78, ZFP3, SYN1, HCFC2, CFAP206, GPRIN1, FES, ABRAXAS2, NCR3LG1, ZBTB45, ZFYVE1, APLNR, KICS2, CYP2C18, FNDC7, SGF29, MOCS3, PDPK1, VPS33B, ZNF746, ZNF14, NBPF11, NBPF15, NDRG4, ETV1, CRHR2, EIF4ENIF1, SLC23A3, ROM1, SEMA3G, ZNF189, TRMO, NCOA5, EXOSC4, SNAI1, MID1IP1, OPRL1, E4F1, GCM1, NEUROD2, GABBR1, ZSCAN22, CCDC85B, IL1A, ZSCAN9, RLIG1, IRS1, TPTE, DPH7, RGL3, TIGD7, RGMA, CAPN15, H4C14, ZNF79, MTM1, POLG, ZNF416, TH, ACTRT3, KANSL2, INKA2, VPS54, RGPD3, DNMT3B, RIMKLB, AUNIP, ZBTB6, PKD1L2, GOLGA6L4, WDR27, MED21, RNF146, KISS1, ZNF280C, LILRB3, SMIM5, MAFB, PYCR3, POLQ, KIF5A, HPS6, SRSF7, COL11A2, PTP4A1, COIL, MPP2, LAT2, TSNARE1, FAM20A, TEDC1, GPHRA, TGFBR1, ZNF618, CELSR2, TLCD3B, DUSP28, GPKOW, TRIM66, RHPN1, ENDOU, TBC1D3B, LFNG, CCDC150, EPOR, MOB3B, ERCC6L2, TCERG1, PDE4DIP, FAM193B, SHH, SLC8A2, SEMA4A, CILP2, ANKRD33B, ADRA1D, ZCCHC9, CLCF1, IFIT5, MTUS2, UBE2D1, POMZP3, LOC107987425, PDGFRB, C1QTNF3, SRRM5, IL17REL, OSM, PNRC2, MUC2, PLEKHG6, LOC102725035, FGF22, ZFR2, RHOBTB3, ZNF22, TMCC3, CNPPD1, HCRTR1, TM4SF1, ASIC4, LCT, TOE1, KLHL33, PDIK1L, SEC22A, TRIM59, CYP2A6, ZNF195, CCDC28B, ZNF280D, TRIM23, LAG3, DUSP15, TRPC4AP, PLK4, DKK1, CENATAC, CCDC71, ZNF500, CATSPERH, ZNF692, LRRC43, ZSWIM8, RIPOR3, MYLK4, CTC1, DNHD1, LRCH4, DLX2, CCDC66, UBAP2, SNAI3, GRIN2C, SLC12A8, CCDC174, GLB1L, RABGEF1, DDIT3, C11orf86, LRG1, TMCC1, NRXN2, WDR24, NBPF4, CENPT, IMPACT, SH2B3, DCUN1D2, IKBKG, FRG2B, TUBGCP5, TMEM260, DUS4L, PTPRN, PDE2A, SLC6A12, RPUSD2, MEPCE, BRD9, AP1G2, DAAM1, TSC22D3, EIF5, GSDMD, RNF145, TMEM145, LOC107987462, GPAM, PCYOX1L, CBFA2T3, RWDD2A, MAB21L3, SMC6, CEP295, CXCL8, ZNF445, KIF21B, VCPKMT, CUL7, SERPINF2, BRD8, BMAL1, CDH23, KDM8, MED7, CD248, GDPD3, ZNF354A, CDKL3, KRABD4, ZBTB26, EFCAB12, RPP38, RTTN, CCDC17, TMEM131L, WDR97, BEST1, PRMT2IP, ANKRD34A, SLC38A3, TMEM266, KCNJ4, MMRN2, OVOL1, ATXN3, ACAP1, CAPN12, MTERF4, HAMP, USP35, MARCOL, TYW1B, ZNF3, TTLL4, MYO1A, CTRB1, CORO6, AGAP9, AQP7, PRDM15, GPX3, TPCN2, EGR2, ADCK5, FOS, ARFGAP1, SCN1B, PCDH12, LRRC25, B3GNT4, ABCD4, RSPH10B, CFAP53, PKD1L1, CCDC12, DUSP4, CREB5, PCSK9, RBM34, RANBP17, CHKB, BOC, HSPB6, GPCPD1, STX12, CD7, USP45, CNTROB, KYAT1, FAM76A, SHPK, TOM1, MPP3, LY6G5C, GORAB, NAIP, RTL10, PEG10, FAM194C, XKR5, TBC1D3H, TMEM95, NTN4, LRR1, CENPC, TIGD3, MAMDC4, CLDN2, PPP1R21, OPHN1, SLC51A, DDX28, MTERF3, FGD4, TMEM88, FAM9B, PHETA1, BICDL2, ITGA10, ZNF670, PHF21B, MYNN, CBX7, SLIT3, DACT3, ZNF267, MAPK7, C2CD4C, ASPRV1, ASTL, RAG1, PGPEP1, VHLL, CPNE9, BTG2, H3C8, DIO3, LRP12, ABAT, RASSF10, CD79A, NKAIN4, CCN2, HBA1, MRM1, SLCO2A1, JMJD4, SETMAR, LRIG2, H3C10, UBE2Q2, APOL6, AMN, RINL, SCUBE3, MED23, SERPINE1, UCN, GAA, CLK1, JUNB, NAGK, FAT2, SMAD7, TNNI1, NFE2, F7, EZH1, DNAJC17, SOWAHA, TUBB6, DEPDC7, DNAI2, PLPPR3, RBL1, KCNJ12, RASGRF1, LENG1, UBE2T, CLDN11, EVI2B, CTRC, NOP56, BMP6, RAB40C, CYP1A1, SRL, CFAP92, EXOC3L1, TRADD, NACAD, EFEMP2, SYNE1, SYNC, LDLR, KIRREL2, STRIP1, NWD1, ATXN7L2, RASD1, PYGM, PKN3, IKZF4, RELL1, OSR2, RADIL, THOC1, WNK4, TMCO6, POU3F1, KRT17, ADM5, TRIM32, H2BC8, ZNF134, NUPR1, MIGA2, CAMK1G, GOLT1A, KRT4, DIRAS1, SNAPC4, RSPH10B2, DUSP8, RUFY2, CAMKV, EPC1, C3orf52, SPATA32, NPC1L1, C13orf46, TAF6L, ARL5B, N4BP1, MARCHF7, ZNF420, CYP20A1, PSD4, GIPR, NSUN6, PIGR, IL11, ZSCAN20, CTH, LIN9, ASB2, CCDC62, SCYL3, ABHD4, TADA1, TRIM46, PBXIP1, CFAP65, BEST2, IQGAP3, CDC42EP3, SLC26A9, CEP192, TMEM156, CRLF1, GFY, PRAG1, TCP11L2, HDHD3, ZNF689, PDE12, ZFP82, LGALS4, GM2A, ZNF823, LILRA6, TOX3, DUSP12, PROCA1, SHROOM1, SCUBE2, TRMT9B, RND1, SPINK13, LOC124900372, TMEM47, PAGR1, PHETA2, TTF1, FAM133B, ASGR1, ZNF777, PGF, ZBTB3, PDE6C, ZNF232, NCAN, ZBTB17, PWWP3A, CECR2, YJU2, TNRC6C, MYH7B, SCML1, CDC42EP2, GNAO1, SRSF6, HPX, ICAM4, RWDD3, LCMT2, DLG4, SPEM3, ARL14EP, RNF112, DNAL4, WNT2B, TRA2A, HPGD, HELZ2, GPR179, PRPF39, PUM3, MAP3K8, LIMD2, ZBTB49, CLTCL1, RGS16, FBLL1, TSLIG3A, SLF1, PKP2, HROB, TLR6, PHF24, TAPT1, SNX32, ZNF691, DBP, TBC1D3D, MSANTD4, CIMIP2A, CSKMT, HAP1, SLC25A29, IL33R, HAUS8, C5orf34, ZNF75A, PDE4A, MOBP, ATP1A4, MRAS, NPR2, IL3RA, NNAT, ESRP2
